Paper: PMC12344778
Source: Rummagene, which extracts columns of genes from supplementary tables. Genes are given as human symbols even where the study used another organism, and not in the table's order.

Column: crc-25-0204_table_s2_suppst2.xlsx-Sheet_1-gene1
Genes (1088): GPC1, HLCS, TENT4A, NPAS2, CEP152, DOLPP1, SND1, USP32, ZNF678, DYRK2, PRKCE, NAPG, ANKRD28, CCZ1B, YAP1, KYAT3, UHRF2, RMND1, STYX, KCNB1, SPECC1L, NAV2, OLA1, VANGL1, CLNS1A, PAQR7, CHID1, ZDHHC3, NRAS, ILRUN, LRRC8C, MTRR, FLII, PYGL, CWF19L2, GEMIN5, DLC1, TENM3, SOX5, MRPS6, TXNDC11, SLC66A2, DHX33, PITPNB, AGO4, NFIB, MTAP, HERC1, LRP1, LAMA5, WDR75, RNF213, HNRNPH1, SLC7A1, RPTOR, DCT, ARHGEF26, RCC1, PBRM1, SMOX, NIPA2, TMEM242, MPP3, GTF2F2, PLEKHN1, PRKCA, ASH2L, MYO5A, POLR2F, CHMP2A, MYO9A, MASP1, RNF31, NHERF1, SPTLC3, MTDH, ZNF789, KIRREL1, PPFIA1, PANK2, CDC37L1, MTMR10, GMEB2, RB1, RRP36, SENP7, CDH18, NBR1, SLX4IP, ACTL6A, FOXK1, RAB11FIP4, KIAA1328, ZFYVE16, TFDP2, GPAT4, CDKAL1, LARP4, PRPF18, TET3, IRF2, LIN7C, SNX13, TNRC6B, FBXW7, UBAP2, DERA, UBR5, CGN, CC2D2A, PANX1, MXD1, ANKH, CPM, SPCS2, SRGAP1, SHISA5, SPECC1, USP46, NR4A1, GAB2, DIPK1A, ZNF233, ETFA, DPYSL2, RPN1, PRAG1, PTK2, RAB31, PSMC4, GRIP1, ARHGAP17, MAP4K5, TLR4, RALGAPA2, PLXNB2, OSMR, PKD2, LRBA, SHKBP1, TAMM41, YPEL2, CD276, ELF1, KLHL11, DUS3L, EIF5B, FAM193A, LGR4, RCL1, PTTG1, PARVB, EFCAB14, ADAM10, LEMD3, PEAK1, NSMAF, SFI1, NFXL1, DHX37, CSNK1E, NF2, EXOC3, BLZF1, VGF, PLEKHA8, CERK, TBC1D30, KMT2C, RIPOR2, SLC44A2, CUL5, TSPAN15, HBP1, POT1, SOX6, CNTNAP3B, METTL2B, IPMK, GET1-SH3BGR, GTF2H1, ADGRB3, KDM4C, KCTD17, PAXIP1, PEDS1, HDAC4, DRG1, PARD3, EPN2, TMCO4, RBMX, MICAL3, CCDC47, DHX35, UQCRC2, ATP6V1B2, AURKA, RAD18, LRFN5, NCOA2, SNX1, DENND2A, TCF20, UBE3C, FOXP4, DENND11, ABAT, ANKLE2, SMCO4, ELP4, RALY, CTNNA2, NARS2, BRIP1, CCNB1IP1, BRAF, NPEPPS, BSG, CBX5, ATP10A, ADK, MAP4K4, KCNMB4, AXIN1, TYW1B, SLC24A5, GRB10, CLUH, DEPDC5, SLX9, ELP2, ITGA5, ARHGAP32, GLS, USP14, ZDBF2, SARAF, MINDY2, MDGA2, ZNF382, RSBN1L, FLNB, NFX1, DLGAP4, TBCA, CAND1, PDK2, TUT1, TYRO3, MED15, LYST, LIN7A, SLC12A6, RBBP8, DNAJB4, ZNF730, MAP3K14, CASZ1, PAK1, ERBIN, UPK3BL1, MAD1L1, PTPN1, TENT2, ZDHHC17, CHD2, RAF1, SLC30A7, KANK1, CADM1, SRPK1, PAG1, TP53, CLP1, CCNI, NUMA1, MKRN1, NDUFA5, CMTM8, PTPRB, PDZD2, CARMIL1, CDK2AP2, DOT1L, CCNF, DSTYK, DPP8, FRY, SPTY2D1, RHOH, IPO8, MORC3, CHD7, DAB2IP, AFF3, SLC35F1, SEC63, CHD1, ELMO1, ERN1, RNF41, MTMR2, LYPLAL1, KBTBD2, JAK2, HNRNPDL, ISCA1, RDH13, LUZP2, FBXL5, BCL7C, IL10RA, NIN, TYR, EWSR1, XPO7, TANC1, CCDC14, PIK3C2A, LIMK1, SLC23A2, PDPK1, SRF, CD37, GRK2, DNHD1, PEDS1-UBE2V1, VPS13D, EPS8, CDKN2A, PAWR, NNT, ZFHX3, MYO10, AGPAT3, SYNE2, C12orf56, LIFR, MDM4, CLDND1, CENPP, ZNF630, ZC3H6, UTP18, WDR20, CDH4, SLC45A2, CRACD, COG7, POLR3K, SHC4, ICMT, TXLNA, ST3GAL1, TIAM1, ARMH3, STK3, ARB2A, TMEM178B, SAXO6, TMEM135, ZNG1E, RPS6KA2, PFKFB2, PDE10A, H2AC6, HOXC4, TTYH3, STK10, TOP3A, DNAJC1, ACER3, POLR1A, GRM8, TP53BP1, FRK, BOLA2B, PDIA4, ILF3, SLC12A7, COPG2, PDIA5, KMT2E, SLC39A11, DIP2C, CUX1, RERE, UACA, SPOP, DNM3, RPRD2, BLTP3B, ARRB1, ANTXR2, VCL, XRCC5, EAF1, POLH, EPG5, HHAT, TRIM2, CASTOR2, CSNK1G1, NEMP1, PYGB, AHCYL2, CDKN2C, XPOT, MAP3K7CL, NRF1, USP39, CD44, PLAT, SLC12A2, VPS54, ATAD2B, TRIM5, DYNC1H1, SLBP, ARL4D, SLC6A16, KDM2A, NUDCD1, TMC6, ZNF665, EGLN3, FBXO21, KLF9, TBK1, IPO5, LIMS1, FASN, CCDC15, ZNF800, NIPAL2, ZCCHC8, NINL, DPP10, DPH6, WNT11, USP18, UBE2Q2, FRMPD1, TRIM35, SRBD1, VIRMA, FOCAD, PTBP3, UFD1, NKAIN3, THAP4, NSD1, TPTE, SRGAP2C, RTCA, MYO3A, KAT6A, OTUD7B, ZBTB35, RSF1, FGGY, CDK12, MEST, ZFAND6, ORC6, CYP2C19, DESI1, TRAF2, SHTN1, SHLD2, FAR1, YIPF4, XRCC1, SCFD2, PSMD11, RFC1, RBM33, SLC5A3, TRIM24, RALGAPA1, ZNF326, CHD9, CEP112, UVRAG, IMMP1L, ABCC5, KLHL8, BAZ1A, PPIL2, AGK, RPRD1B, TRIM48, C9, KDM7A, LEF1, SEC23A, MAN2B2, DYNC2I1, OSBPL2, ANLN, WDFY2, LCMT1, CISD1, UBE3A, DAP, ZFAT, KIAA1549, PHACTR1, ZNF519, DAB2, DTD1, SKI, CPNE8, GMDS, MYO5C, PWWP3A, HTR1F, CTSC, MED13L, MBNL1, ZNF827, EYA1, UBE2R2, PID1, USP15, PTCD3, CRMP1, NMT2, ZNF606, ZNF652, ATG101, SRP54, CNTLN, RYBP, TASOR, KIF13A, DAB1, EP300, PNPLA8, NBPF3, VAPB, FRA10AC1, AUTS2, KIAA0232, LTBP3, SIK3, PKDCC, TRIM37, SCAPER, SHANK2, ADIPOR2, CDC42BPA, DGKQ, YTHDF1, CCNY, USP20, AGO2, RAB6A, CNOT2, KLHL5, HSPA4, ALS2, NPDC1, TFCP2, CCNL2, EXT1, DDX23, DDHD2, SBF1, PLS1, ANKRD44, PKM, RBM27, PLEC, CDK2, MED13, HEATR5B, PCYT1A, TMED10, KDM4A, PTPRZ1, ZNF697, OSBPL9, RRP8, DIS3L2, ATG4B, RHOC, TBL1XR1, KCNK5, MAPKAPK5, PSMA7, TPR, DYNC2LI1, GDPD5, FMN1, FARS2, ZC3HAV1L, RCC1L, USP49, STON2, DZIP1, P3H3, ANKRD13A, GRHPR, EML4, TM9SF1, YLPM1, TPCN1, KIF1A, ANKS1A, UBE2H, RAD50, PCCA, TRIM33, ARHGAP42, ATXN10, MTFR1, NBEA, PTEN, DDB2, NCOA6, CFAP299, FBXW11, CIT, XRRA1, CANX, TSPAN9, SEC24B, PREX1, SEMA5A, ETV6, CAPN5, FBXL7, PRKD3, ZBTB10, ARFGEF2, CA8, SLC37A3, ARHGEF3, TMEM117, LONRF1, ARHGAP35, LETM1, SMG6, RARA, AKAP10, TEAD1, NAPA, ATRX, DDX19B, ARHGAP24, NDUFC2, CYTH3, TIAM2, AFDN, RFX3, QRICH1, GTF2I, PCGF2, UBE2E1, WNK1, KCNAB2, DROSHA, TOMM34, CBLB, RXYLT1, PHF20, DCBLD1, URB1, DYNC2I2, NADSYN1, ZNF195, HIPK2, PACS1, ELL2, COA1, TOP2A, AGAP1, NDUFA6, PLCB1, ZC3H12C, XPO6, ANKRD27, ZC3H7B, DAPK1, TTYH2, AKAP6, TRAPPC12, ATRN, MPDZ, CALU, ABCA1, CTSZ, CEP72, DYRK1A, DIDO1, DYNC1I2, MAP2K3, GABRA5, KIF26B, SUPT5H, XPO5, SAMTOR, EXOC4, BSDC1, GET1, SAMM50, MTCL2, ASAP1, TTLL5, TSBP1, ME1, ITPR2, MLLT3, NCOR1, DYNC2H1, APP, STXBP1, MICALL1, TAF15, CFAP54, PRDM7, PPM1H, HIVEP1, CDC73, MPHOSPH9, TET2, DESI2, AGMO, TBC1D15, EZH2, SLC25A51, NIPBL, NOTCH2, REC114, RAI1, ARK2N, MTF1, SNX29, ANXA2, RANBP9, INTS4, TBCB, MAP2K1, TXNDC5, KIF18A, ZCCHC7, SEC24A, FRS2, GPN3, GSK3B, CCDC57, FOXJ3, TCERG1, RORA, AMBRA1, RBMS2, CFAP44, LRMDA, WDR82, LARP4B, TMEM14B, TMEM63C, RIMOC1, CUL9, SH3PXD2A, PUM2, PLD5, AMOTL1, TRMU, PARP12, CA5B, HS3ST3A1, MIER1, RNF24, AGAP4, MAP3K2, LHFPL2, ARMC1, TMEM101, RBFOX2, ASH1L, ZNF821, LAMTOR5, DYRK3, WASL, ABHD2, FRMD6, FCHSD2, PSD3, ITSN1, WARS2, MASTL, IGF2R, ELAVL4, SLC25A24, MSRB3, EXT2, LRCH3, MTA3, HARBI1, ZNF704, PSPC1, SDHA, RASSF3, DOCK10, RXRA, NECAB1, CLPB, LMBR1, MME, ATP2A2, KANSL1, GPR156, ZNF226, TRIM25, DHCR24, NDUFC2-KCTD14, FLCN, RIC1, ARFGEF1, GNB1, SCAF8, GATC, RAP2A, CPQ, NR6A1, NT5C, GANC, HACL1, CFAP69, NOX4, AKAP13, ASB7, KHDRBS1, GALK2, EIF2B5, D2HGDH, BCAR3, GARIN1A, ZC3H8, ISY1-RAB43, WDR27, TMEM138, ZSWIM7, TPTEP2-CSNK1E, PDCD6, WDFY1, FBXL20, TAF4, THADA, KIAA0753, ICE1, PMP22, SEC22A, STAT3, ADAMTS12, DCTN2, DOP1A, CYTH1, DDX42, METTL6, NUMBL, TUBGCP4, CRKL, HAPSTR1, SSH2, CDKN1A, DENND1B, NCOA3, ALDH1L2, MOXD1, DCAF12, FOXP1, USP6NL, KATNBL1, AHCY, ARPC4, HIPK3, YEATS2, RAB38, NUDT3, PSMD1, ANXA3, PGM2L1, EPS15, SLC16A1, DMXL1, GRIK2, CLTA, PDS5A, NFYA, PAF1, XPNPEP3, RNGTT, PARL, OGFOD3, SBNO2, PPFIBP2, ATP13A3, CCDC50, OTUD7A, POM121C, MDM2, AIF1L, NDUFAF2, ERO1A, ADAMTS1, TSN, ARPP19, WASHC1, PMEL, TNFRSF14, FAM174B, NADK2, PAX3, TNPO3, CD274, NUP133, HMBOX1, WDR70, COPS9, OMA1, RIMKLB, FNDC3B, ADAMTS6, ETFB, RABGEF1, CBL, ATAD1, ELMOD3, SRSF10, BICC1, AKT2, ZNF407, IFT56, GPR180, TRAPPC9, BORCS5, ALG8, LRRK2, MAGI2, TRIP12, FBLIM1, BNIP2, OLIG1, METTL8, SMUG1, AQR, ZNF567, SLC4A8, MRE11, DGKD, TMEM163, NELL1, RPS6KB1, YBX3, FMN2, SEPTIN9, MAN2A2, TAFA5, PPP1R10, RPL3, CTDSPL2, TRDMT1, MAN1C1, SETD5, WNT10B, GFPT2, XRCC6, PRRC2C, TPK1, JDP2, TTC7B, RAD9A, ZNF746, DENND4C, DTX4, SETX, SKIC3, SLC35E3, CNPY2, RAP1B, RNLS, METTL16, MOB1B, GDNF, LYRM4, ICA1, SERGEF, MELK, KIAA0319L, SLC3A2, TXNRD2, MLANA, TSPAN12, ADAM9, CSTF1, ARIH1, C2CD5, ABR, GLIS3, SERPINE2, SLC67A2, ARPC4-TTLL3, CHKA, MRTFA, ANP32A, UBAP1, EDAR, NISCH, CDKN2B, CDS2, IRS2, GCNT2, LTO1, MSI2, CRYZ, ARAP2, GALM, EHMT1, SYNGR1, CDC26, GNE, YWHAH, PTPRT, BRD9, CPNE1, RCOR1, CBX6, GAREM1, MCTP2, TMEM50B, MED28, GPHN, MTMR3, ACSS1, STRBP, TFIP11, NUP155, NSF, KIZ, SPOCK1, SPIDR, ASAP2, LRRFIP2, FAM168A, NFATC2, DGKH, CUL3, DYNLL2, PRKAA1, CLPTM1L, SLC10A7, DLAT, SNX24, MKLN1, HJURP, LRRC39, MFSD11, RPS10-NUDT3, HAUS6, LEPROTL1, SNRNP70, ZNF354C, PPIE, NPTN, ZC3HAV1, CWC27, ITSN2, PEX26, PRIMA1, LRP5, CCS, MAJIN, STRIP1, CUL7, ZSCAN2, OBP2B, GTF2A2, OSBPL8, FAAP20, HGSNAT, LLGL1, ITPKC, CEP170, ZNF622

Column: crc-25-0204_table_s2_suppst2.xlsx-Sheet_1-gene2
Genes (796): KDM7A, SCARB1, AMBRA1, NBR1, CFAP298-TCP10L, IL20, XKR3, ATG4B, UBE2H, TBXAS1, PARP12, DENND3, CNBD1, PDCD1LG2, CFAP300, CHADL, PHACTR1, ACOT11, ZNF704, P3H2, OSBPL10, ZC3H8, CDH26, SEPTIN9, ZNF425, SPATA31A5, TBC1D7, KIF24, UNC13D, RSF1, VPS25, LDB2, LAMC3, RNF112, MLLT3, PELI1, FMNL1, SPATA9, PHYH, DGKH, ARFGAP3, DDB1, ZNF418, PATJ, TSPAN12, COPG2, KDM4C, SYCE2, USP7, NOTCH2, ME3, CUTC, LHFPL6, YEATS2, HORMAD1, DLG2, RBFOX2, PJVK, VPS13B, RBM23, DERA, PLA2G6, PTPRG, GRAP2, ADAMTS9, NCAM2, TENM2, ACO1, TAS2R14, PDE9A, AQP9, RREB1, SLC16A14, ZBTB34, KICS2, TMEM230, NUDT5, PDCL2, TPCN2, IRAK3, SLC37A3, HIP1R, ZNF205, SCAF8, CUL5, HACD4, DMC1, OXLD1, APOBEC3A, BCL2L13, MKKS, HOXC6, NWD2, CSMD2, ALK, R3HDM2, RIT2, RFTN1, NRDE2, PLEKHA7, UFD1, PPARA, C2, LAP3, USP24, AUNIP, LPCAT1, FASLG, RASGRF1, LRIG2, TMA16, DTX4, HNRNPA1, CDKAL1, EIF4EBP1, VAPB, SDHA, NARS2, DNAAF11, TOX2, TTC29, MUC19, SV2B, TRIM16, TCP11, ETV4, EIF4A2, G3BP1, CBX2, MUCL3, POLR3K, LYZ, RAD51C, NRF1, METTL15, GJC1, TSBP1, DNAH2, NEGR1, PITPNM2, ROBO1, TIAM1, ZP3, SLX4IP, TMEM213, ARID1B, ZBTB35, GAD2, NADSYN1, PTGIS, PDE1B, CUX1, RPS10-NUDT3, CSNK1G3, HEXA, MMP28, ILDR1, POLR1C, DRC8, YEATS4, NPAS3, CHN1, NNT, GNPDA2, MUC17, CRYL1, CRACDL, VGF, CA12, MAP3K8, MEF2A, CEP41, SGCD, BTBD9, BRI3BP, TTC3, SOD2, OTOA, KCNQ2, ARHGEF11, TCAF1, ALDH1A2, CNTN5, UNC13A, TUBA8, AP2B1, CSF3R, CACNA1I, GUCY1A2, BTD, PID1, DENND1B, ZNF770, KDM1B, CEP152, RGS3, EYS, FRY, FGF5, SYNM, SUMF1, DDX10, PPIP5K1, LIN7C, HMBOX1, RBL1, XRN1, PPP1R12A, FCHSD2, ATF7IP, EIF3E, CCDC197, LRTOMT, PPP1R42, PRKAG2, CDCP1, B4GALNT1, AGK, AHCYL2, MORC3, LANCL1, ITSN1, SLC5A10, NANOS3, SMAD2, LGR4, MITF, TMEM243, GYG2, DNAH9, EPHX1, PLXNA4, RHD, PWWP3A, KHDRBS2, HMGXB4, ZC3HAV1, RPL26L1, PSMA6, CALCR, DYNLL2, CDK15, PRIM2, CR1, FADS2, PPP2R2A, LRGUK, PDS5A, UNC13B, PLA2G4C, MANBAL, TBC1D10B, RAPGEF6, SIRPG, FBXO42, PNPLA7, DTNB, MAP6, ADGRV1, UIMC1, MAD1L1, MAK, BRD9, ARFIP2, ANKS1A, THADA, IGDCC4, CFAP54, MED27, PAK1, GOLM2, SYN3, DNAAF3, NFATC1, N4BP2, REEP1, CPNE4, CHCHD6, SDK2, RACGAP1, CCDC91, SLC16A1, THUMPD3, ROR2, INSR, CHKA, CPVL, NDRG3, SLC4A8, RANGAP1, MYO3B, CACNG7, MYO6, MIMS1, PHF20L1, FBN1, RCOR1, CPM, RPH3A, RNF157, ABCB10, CLEC16A, GRM7, SLC5A12, GRB2, OTOL1, SEMA6D, PTPRD, WDR70, PBX3, ITGA3, CEL, POLE2, GID8, C17orf100, TRIP12, WDR24, LTV1, CKAP5, KAT6B, ATP9A, VNN1, AAK1, CEP128, RHPN2, CALCOCO2, GPC6, COL3A1, C8orf89, SCN10A, TLR4, TRAF7, NSRP1, KHDRBS1, PLCD3, PRSS23, ZNF735, TEDC2, CHRM5, RYR3, TTYH2, RUNX2, LIMS1, MICAL3, NECAB1, TREH, MAG, ACER3, MYO10, CSNK1G2, HMCN2, ZNF316, MRPS21, KLF5, MASTL, TATDN3, CNN3, NCAPD2, PRCD, NMU, CPA2, RHBDL2, CNTNAP3B, APTX, MKLN1, IKBKB, CLASRP, GRM8, GRID2, NUDT3, PTPRT, KANK1, CLSPN, WDR62, MLANA, NIPA1, BCAT2, GCDH, FRMPD2, ZC2HC1A, DNAH6, SDK1, CTSZ, NLRP1, ELF1, JAK2, TUT7, MS4A12, TPMT, TPR, PTP4A2, RUNX1, IGSF21, MTAP, RNASEH2B, MSRB3, WDR27, LDLR, SAXO3, PTCHD4, FIP1L1, FAM168A, RFX3, ADAM10, AGXT2, ADAMTS7, HPS5, C4BPA, LIN7A, CSTPP1, TCF20, ANKRD28, MDM2, TMEM272, SPECC1L, PTEN, NTRK3, DPYD, TBC1D22A, ARHGEF39, TMEM132B, ITPR2, SLC26A8, NAV2, CHCHD3, ADCY1, LTBP4, GCAT, ITGA11, NIPBL, BHMT, LRRC39, CERK, MAPKAP1, PACSIN2, GLDC, ARVCF, RASSF3, FARP1, CEP112, CNTNAP3, GRAP, ZNF800, TRIM6-TRIM34, ANKDD1A, ATP10A, BASP1, UBAC2, TTLL7, DCUN1D5, UGT2B7, NRXN2, MUC6, QPCT, CD163L1, MAML2, TNRC6B, GABRG3, DAPL1, RDX, SREBF2, UBE2QL1, GART, SLC39A12, NIBAN2, AVEN, RAB6A, SH3D19, ALG8, SDCCAG8, S100B, WDR86, COL18A1, STRA8, P2RX6, ZC3H3, ZAP70, TMEM185A, EIF1AY, DPY19L2, CAMKMT, CPLANE1, AP3M1, PPP6R2, SERPINE2, DMXL1, TMEM178B, ZBED4, CRY1, ELP3, GLT8D1, BRAF, CRYM, NGEF, MGLL, NOS3, BNC2, FBXL7, PIBF1, HUNK, DEUP1, ELP4, LGR5, TAOK1, KCNMB4, CAAP1, SLC39A11, ATP1A1, PKD2L2, TMEM163, SLC30A6, OSBPL9, CAMK1D, SPTBN4, RASGRP3, RPH3AL, UBE3A, DNHD1, ZMYND11, CLPTM1L, MARCHF11, ZNF569, GREM1, PARVG, SIMC1, CTNNBL1, ERC1, KLHL38, MON2, MCM3AP, ANO5, AFF1, CALU, GSDMC, AFDN, EXOC4, RO60, ACSL6, FABP12, KIF21A, LUZP2, ACTR6, CDH10, MSMP, MYO3A, VWF, HPS1, GINS4, CA9, CDK12, TBC1D24, PC, XPNPEP3, MYO5A, KALRN, NTRK1, PRH1, DMAC1, HKDC1, TVP23B, LSAMP, FTO, REEP5, METTL22, COX11, NICN1, MYRFL, TYRP1, UVRAG, PRKAA1, PPP1R9A, TBC1D30, LRIG3, SMG6, PLD5, UBR4, EXOC3, CHRND, SPEF2, CUL2, COX15, ALDH1L2, PALLD, FRA10AC1, REC114, SASH1, NPEPL1, TEAD1, PAIP1, GPANK1, NAALADL2, MRPL18, LYST, OXR1, RETREG1, EIF3CL, PSD3, PDE6D, PARP15, SIRAL2, WDR49, ICE2, FREM1, PLCB1, PDE7B, HOXC10, CA8, WDR36, MAP2K3, SSH3, HIF3A, HMGA2, MDN1, GNPNAT1, TERT, SPOP, C12orf56, PAAF1, SERGEF, FBXO24, HENMT1, VMP1, ZNF81, COG7, AMY1C, MEOX2, NUDT9, SH3RF1, OR10J1, ACAD10, PTK7, MTHFD1, COX7A2L, CNTNAP2, MAGI2, ABCB4, DNAJC11, NUBPL, ANKRD18B, PITPNC1, PI4KA, SPG7, IQCH, RLN1, DOCK3, SET, MYO16, EP300, SEC23A, XXYLT1, GRIP1, PRPSAP2, TUBGCP6, PHF21B, CRTC3, PKD2L1, LIPI, FOCAD, COL17A1, CAMTA1, CA10, MED13L, COX6A1, ADAMTS17, KANSL1, RSU1, MATN2, NXPH4, BBS1, KIF3A, APOBEC3B, SMYD3, SAMHD1, AVIL, PLEKHG4B, ZHX3, PODN, KMT2E, OSTM1, TOM1L1, LRP5, TRIM6, PCGF2, CDKN2C, CIRBP, PURG, CPA4, KLF13, DOP1A, RSRC2, TRMU, BPNT1, CDS2, PTPRR, SLN, RAF1, AHRR, BCAS3, UGGT2, PCCA, EHD4, KRTAP1-3, TRIM24, CYYR1, LIPJ, L3MBTL2, CC2D2A, TBK1, NDUFAF2, DGAT2, FPR1, PLA2G4A, GTF2I, ADAMTS2, ZC3H6, SHISA6, CDC42EP4, TXNDC16, LRRFIP1, CYP2C18, RERE, SYNPO2, HOXC4, PLCL1, UTP20, KCNG3, TBL1XR1, CSRNP3, FMN1, LAMA4, TRIM9, CDH18, NUP107, FAM174B, ZNF799, TWIST2, NSD2, AGPAT1, MMP14, AKNAD1, NID1, ADAMTS16, NELL1, CLVS1, AMELY, STXBP5, MED13, SCAPER, GAB2, CCDC134, ZC3H13, DYNC2I1, NRXN3, MRGPRD, MEGF11, POLD3, RHOH, SERINC2, ALS2, TCP10L, XRCC5, PDE10A, RASSF5, STK10, LLPH, ELMO1, CREM, EPHA5, DENND11, CAPN5, KIF18A, LMNTD1, ADCY2, ZNG1A, CLPB, ENPP6, GNA13, FOXR1, PRELID3B, CSGALNACT1, SEMA5A, CTDP1, CALD1, MRPL48, SPARCL1, SRGAP1, SHANK2, AASDHPPT, USP22, MCF2L2, TSPAN33, ZFYVE9, LRCH3, CHLSN, FRS2, LYRM4

Column: crc-25-0204_table_s5_suppst5.xlsx-Table_S5-Gene
Genes (5): TERT, BRAF, MYO10, EYS, MLLT3
